Paper: PMC7410148
Gene lists read by software from the paper's tables and supplementary files (Rummagene). Names were converted to human gene symbols, whatever the organism studied; row order is not kept.

Column: 13023_2020_Article_1472.nxml--Gene
Caption: no further CDK or cyclin involved in any other rare disorder. Over the past **1**  Overview of CDKs and cyclins involved in developmental disordersCDK5CDK6CDK8CDK10CDK13CDK19CCND2CCNKCCNOCCNQ
Genes (10): CCND2, CCNK, CCNO, CCNQ, CDK10, CDK13, CDK19, CDK5, CDK6, CDK8
